Paper: PMC8293180
Source: Rummagene, which extracts columns of genes from supplementary tables. Genes are given as human symbols even where the study used another organism, and not in the table's order.

Column: gels-07-00082.nxml--Sample
Caption: of cellulose samples fitted with four Gaussian peaks, characteristics of which are listed in **Table 6**  Characteristics of Gaussian peaks in the C 1s spectraMCCC2C3C4Ag-MCCACAg-AC
Genes (5): ASAH1 C2 C3 C4A MCC
